Paper: PMC10848417
Source: Rummagene, which extracts columns of genes from supplementary tables. Genes are given as human symbols even where the study used another organism, and not in the table's order.

Column: 13073_2024_1293_MOESM2_ESM.xlsx-UDS_panel_design-gene
Genes (144): ABCC4, ACTN2, ADRB1, AKT1, AKT2, AMH, ARAP3, ATG9B, ATP6V1A, AVIL, BTG3, CACNA1A, CACNA1B, CACNG4, CAMK2D, CAMKK2, CCNA2, CCNB2, CCND1, CD14, CDKN1B, CDKN2C, CFTR, CHD8, CHUK, COL14A1, COL25A1, COL4A2, COL4A4, COL9A1, CYFIP1, CYP2D7, CYP4F2, DGKZ, DNAH12, DPP6, DRD5, DUSP2, EEF2K, ERBB2, ERN1, ESR2, ESRRB, FBN1, FBN3, FGD1, FLNC, FLT4, FZD3, GH2, GHSR, GIT1, GRIN1, GRIN2A, GRIN2B, HMCN1, HMCN2, HSPA8, HSPG2, IFNA5, IFNA6, IKBKB, IL10RB, IL6ST, INSR, INTS8, ITGA3, ITGA4, ITGA8, ITGAL, ITGB4, JAK1, JAK2, JAK3, JUND, KL, KMT2B, KMT2C, LAMA1, LAMP1, LEPR, LRP5, LRP6, MAP2K4, MAPK13, MEF2C, MTCH2, MTOR, MUC16, MYH14, MYLK, NBPF1, NGF, NOTCH3, NPRL3, NTRK2, OR8G5, PARVA, PEAK1, PGR, PHACTR1, PIK3CA, PIK3CB, PIK3R2, PLCE1, PPP1CB, PPP1R12A, PRKDC, PSG3, RAPGEF4, RASGRF1, RB1, RELN, RHOA, RICTOR, ROCK1, RUNX1, RYR2, SETD1B, SETMAR, SHANK1, SMC3, SSH2, STAM2, STAT4, STAT5A, STAT5B, SYNE1, TBL1XR1, TGFBRAP1, THBS3, TLN2, TNXB, TP53, TSC1, TTK, USH2A, VAMP8, VANGL1, VMP1, WDR55, WNT1, XIRP2, ZNF729

Column: 13073_2024_1293_MOESM2_ESM.xlsx-MetSpec_WES_mutations-Gene
Genes (105): ABCC4, AKT1, AMH, ARAP3, ATG9B, ATP6V1A, CACNA1A, CACNA1B, CACNG4, CAMKK2, CCNA2, CCNB2, CCND1, CCNE2, CD14, CDKN1B, CDKN2C, CFTR, CHD8, CHUK, COL4A2, COL4A4, COL9A1, CYFIP1, DRD5, DUSP2, EEF2K, ERBB2, ERN1, ESR1, FBN1, FGD1, FLNC, FLT4, FZD3, GH2, GHSR, GRIN1, GRIN2A, GRIN2B, HMCN1, HSPA8, HSPG2, IFNA5, IKBKB, IL6ST, INSR, ITGA3, ITGA4, ITGA8, ITGAL, ITGB4, JAK1, JAK2, JAK3, JUND, KL, KMT2C, LAMA1, LAMP1, LEPR, LRP5, MAPK13, MEF2C, MYH14, MYLK, NGF, NOTCH3, NPRL3, PARVA, PEAK1, PGR, PIK3CA, PIK3CB, PIK3R2, PLCE1, PPP1CB, PPP1R12A, PRKDC, RAPGEF4, RASGRF1, RB1, RELN, RHOA, RICTOR, ROCK1, RUNX1, SETD1B, SETMAR, SMC3, SSH2, STAM2, TBL1XR1, TGFBRAP1, THBS3, TLN2, TNXB, TP53, TSC1, TTK, USH2A, VANGL1, VMP1, WNT1, XIRP2

Column: 13073_2024_1293_MOESM2_ESM.xlsx-All_UDS_UMI_UDG_variants-Gene_Name
Genes (115): ACTN2, AKT1, AKT2, AMH, ARAP3, ATG9B, ATP6V1A, BTG3, CACNA1A, CACNA1B, CACNG4, CCND1, CD14, CDKN1B, CDKN2C, CFTR, COL14A1, COL25A1, COL4A2, COL4A4, COL9A1, CYFIP1, CYP2D7, CYP4F2, DGKZ, DNAH12, DND1, DPP6, DRD5, EEF2K, ERBB2, ERN1, ESR1, ESR2, ESRRB, FBN1, FBN3, FGD1, FLNC, GH2, GHSR, GRIN1, GRIN2A, GRIN2B, HMCN1, HMCN2, HSPA8, HSPG2, IFNA5, INSR, ITGA3, ITGA4, ITGAL, ITGB4, JAK1, JAK2, JAK3, KL, KMT2B, KMT2C, LAMP1, LRP5, LRP6, MAPK13, MEF2C, MTCH2, MTOR, MUC16, MYH14, MYLK, NGF, NOTCH3, NPRL3, NTRK2, OR8G5, PEAK1, PGR, PIK3CA, PIK3CB, PLCE1, PPP1CB, PPP1R12A, PRKDC, PSG3, RAPGEF4, RB1, RELN, RHOA, RICTOR, ROCK1, RUNX1, SETD1B, SHANK1, SMC3, SSH2, STAM2, STAT4, STAT5A, STAT5B, TBC1D7, TBL1XR1, TGFBRAP1, THBS3, TLN2, TNXB, TP53, TSC1, TSFM, TTK, USH2A, VAMP8, VANGL1, VMP1, WNT1, XIRP2

Column: 13073_2024_1293_MOESM2_ESM.xlsx-All_UDS_UMI_UDG_variants-Gene_ID
Genes (112): ACTN2, AKT1, AKT2, AMH, ARAP3, ATG9B, ATP6V1A, BTG3, CACNA1A, CACNA1B, CACNG4, CCND1, CD14, CDKN1B, CDKN2C, CFTR, COL14A1, COL25A1, COL4A2, COL4A4, COL9A1, CYP4F2, DGKZ, DNAH12, DND1, DPP6, DRD5, EEF2K, ERBB2, ERN1, ESR1, ESR2, ESRRB, FBN1, FBN3, FGD1, FLNC, GH2, GHSR, GRIN1, GRIN2A, GRIN2B, HMCN1, HMCN2, HSPA8, HSPG2, IFNA5, INSR, ITGA3, ITGA4, ITGAL, ITGB4, JAK1, JAK2, JAK3, KL, KMT2B, KMT2C, LAMP1, LRP5, LRP6, MAPK13, MEF2C, MTCH2, MTOR, MUC16, MYH14, MYLK, NGF, NOTCH3, NPRL3, NTRK2, OR8G5, PEAK1, PGR, PIK3CA, PIK3CB, PLCE1, PPP1CB, PPP1R12A, PRKDC, PSG3, RAPGEF4, RB1, RELN, RHOA, RICTOR, ROCK1, RUNX1, SETD1B, SHANK1, SMC3, SSH2, STAM2, STAT4, STAT5A, STAT5B, TBL1XR1, TGFBRAP1, THBS3, TLN2, TNXB, TP53, TSC1, TSFM, TTK, USH2A, VAMP8, VANGL1, VMP1, WNT1, XIRP2

Column: 13073_2024_1293_MOESM2_ESM.xlsx-UDS_MetSpec_Detection-Gene
Genes (102): ABCC4, AKT1, AMH, ARAP3, ATG9B, ATP6V1A, CACNA1A, CACNA1B, CACNG4, CAMKK2, CCNA2, CCNB2, CCND1, CCNE2, CD14, CDKN1B, CDKN2C, CFTR, CHD8, CHUK, COL4A2, COL4A4, COL9A1, CYFIP1, DRD5, DUSP2, EEF2K, ERBB2, ERN1, ESR1, FBN1, FGD1, FLNC, FLT4, FZD3, GH2, GHSR, GRIN1, GRIN2A, GRIN2B, HMCN1, HSPA8, HSPG2, IFNA5, IL6ST, INSR, ITGA3, ITGA4, ITGA8, ITGAL, ITGB4, JAK1, JAK2, JAK3, JUND, KL, KMT2C, LAMA1, LAMP1, LRP5, MAPK13, MEF2C, MYH14, MYLK, NGF, NOTCH3, NPRL3, PARVA, PEAK1, PGR, PIK3CA, PIK3CB, PIK3R2, PLCE1, PPP1CB, PPP1R12A, PRKDC, RAPGEF4, RASGRF1, RB1, RELN, RHOA, RICTOR, ROCK1, RUNX1, SETD1B, SETMAR, SMC3, SSH2, STAM2, TBL1XR1, TGFBRAP1, THBS3, TLN2, TP53, TSC1, TTK, USH2A, VANGL1, VMP1, WNT1, XIRP2

Column: 13073_2024_1293_MOESM2_ESM.xlsx-CCFs_of_visualized_mutations-Gene
Genes (15): AKT1, CD14, CDKN1B, COL4A2, ERBB2, GHSR, JAK1, LRP5, NPRL3, PEAK1, PIK3CA, SETD1B, TGFBRAP1, TP53, XIRP2
